Paper: PMC9878187
Gene lists read by software from the paper's tables and supplementary files (Rummagene). Names were converted to human gene symbols, whatever the organism studied; row order is not kept.

Column: Table_2.XLSX-Sheet1-MEturquoise_module_genes
Caption: Click here for additional data file
Genes (257): ABRACL ACADL ACP5 ADA2 ADAMDEC1 ADAP2 ADGRF5 ADORA3 ALDH1B1 ALOX5AP AMPD3 ANGPTL1 APCDD1 APOC1 APOE AQP9 ARHGAP18 ARL4C ASB2 ATP1A2 BAMBI BCAT1 BCL2A1 BEX2 BHLHE40 BLNK C12orf75 C1QA C1QB C1QC C1orf162 C3AR1 C5AR1 CA2 CAPG CARTPT CASQ2 CCL18 CCL19 CCL4 CCL5 CCL8 CCN5 CCR1 CD14 CD163 CD36 CD52 CD69 CD72 CD83 CD86 CEMIP2 CFH CHI3L1 CHI3L2 CHIT1 CIAO2A CKS2 CLEC5A CNN1 COLEC12 CORO1A COXFA4L3 CP CPVL CRYZ CSF1R CSF2RB CSTA CTSB CTSC CTSS CXCL13 CXCL16 CXCL8 CXCR4 CYTIP DAB2 DDIT4 DNER EDN1 EGR2 ELMO1 EPB41L3 EVI2A EVI2B F13A1 F3 FABP5 FBP1 FCER1G FCGBP FCGR2B FCGR3B FERMT3 FGR FLNC FMO3 FOXD1 FPR3 GADD45G GMFG GPR137B GPR183 GPR34 HBB HBD HCK HCLS1 HK2 HLA-DMA HLA-DMB HLA-DPA1 HLA-DRA HLA-DRB4 HMOX1 HP HPGDS HS3ST2 HSPB6 IER3 IGFBPL1 IGLL5 IL10RA IL1R2 IL7R IRAG1 IRF8 ITGAM ITGB2 ITIH5 ITLN1 ITM2C JCHAIN KCNA5 KCNK17 KCNT2 KLRB1 KRT14 LAPTM5 LCP1 LDOC1 LGMN LGR6 LIPA LIPG LMOD1 LPL LY86 LY96 LYN LYVE1 LYZ MAFB MARCKS MARCO MCUB MFAP4 MMP1 MMP12 MMP7 MMP9 MNDA MPEG1 MRAP2 MRC1 MS4A1 MS4A14 MS4A4A MS4A6A MS4A7 MT1M MYBL1 MYO1F MYOCD MZB1 NCF2 NEXN NFKBIZ NPL NR4A2 OLR1 OSR1 P2RX7 PCDHB16 PF4 PLA2G7 PLBD1 PLCXD3 PLD5 PLEK PLTP PPBP PRUNE2 PTPRC PTPRZ1 PTX3 PYCARD RAC2 RAMP1 RASL12 RBM20 RBPMS2 REEP1 RGL1 RGS1 RGS18 RNASE6 RPL22L1 RRM2 RTN1 S100A12 S100A8 S100A9 SELE SELL SGCA SGK1 SH3BGR SHTN1 SLA SLAMF8 SLC16A10 SLC16A6 SLC18B1 SLC2A3 SLC31A2 SLC38A6 SLN SMAP2 SMPX SNAI2 SNX10 SPINT2 SPP1 ST6GAL2 SUSD5 TCEAL2 TENT5B THEMIS2 TIPARP TLR2 TM6SF1 TMEM35A TNFAIP3 TNFSF13B TOX2 TPSB2 TREM1 TREM2 TYROBP VAMP8 VCAM1 VNN2 VSIG4 ZWINT

Column: Table_1.XLSX-Sheet1-MEturquoise_module_core_genes
Caption: MEturquoise module based on the screening criteria MM > 0.8 and GS > 0.5 (**Supplementary Table 1**)  MEturquoise module core genes  Click here for additional data file
Genes (122): ACADL ACP5 ADAMDEC1 ADAP2 ADGRF5 ALOX5AP AMPD3 ARHGAP18 ARL4A ARL4C ASB2 ATP1A2 BCAT1 C1QA C1QB C1QC C3AR1 CAPG CCL18 CCR1 CD14 CD52 CD83 CD86 CHI3L1 CIAO2A CKS2 CLEC5A CNN1 COLEC12 COXFA4L3 CPVL CSF1R CSF2RB CSTA CTSB CTSC CTSS CXCL16 CXCR4 CYTIP EPB41L3 EVI2A EVI2B FABP5 FBP1 FCER1G FCGR2B FERMT3 FGR FPR3 GIMAP2 GMFG GPR137B GPR183 GPR34 HCK HCLS1 HLA-DMA HLA-DMB HLA-DPA1 HLA-DRA IL10RA IRF8 ITGAM ITGB2 KCNK17 LAPTM5 LCP1 LDOC1 LGMN LGR6 LIPA LMOD1 LY86 LY96 LYN MARCKS MARCO MMP7 MMP9 MPEG1 MRAP2 MRC1 MS4A4A MS4A6A MS4A7 MYBL1 MYO1F NCF2 NPL P2RX7 PLA2G7 PLBD1 PLD5 PLEK PLTP PRUNE2 PTPRC PYCARD RAC2 RAMP1 REEP1 RGS1 RNASE6 SGK1 SH3BGR SLA SLAMF8 SLC16A6 SLC18B1 SLC31A2 SMAP2 SNX10 SPP1 THEMIS2 TLR2 TM6SF1 TREM1 TYROBP VAMP8 VSIG4
